Paper: PMC9796874
Gene lists read by software from the paper's tables and supplementary files (Rummagene). Names were converted to human gene symbols, whatever the organism studied; row order is not kept.

Column: PTR-36-4155.nxml--Gene_name
Caption: ENGCOL1A1OCNALPLRUNX2GAPDH
Genes (6): ALPL, BGLAP, COL1A1, ENG, GAPDH, RUNX2
